Paper: PMC9304787 (part 2 of 2)
Gene lists read by software from the paper's tables and supplementary files (Rummagene). Names were converted to human gene symbols, whatever the organism studied; row order is not kept.

Column: mmc8.xlsx-Table_S5_1-Unnamed_1
Caption: Supplemental Table S7
Genes (997): CCT4, KCNC1, ZMYND8, PRICKLE1, TBC1D5, MSR1, CNTNAP5, NUDCD2, BTRC, ZSWIM6, IRF2BPL, CDK8, SLC7A3, SATB1, CASK, ASPM, SASH1, IL1RAPL1, GGNBP2, SLC25A12, YWHAG, SH3RF3, TAF1C, DAGLA, KMT2C, DPYSL2, HLA-A, WDFY4, NTRK2, KDM5C, PPP5C, ADORA2A, CNKSR2, STK39, CORO1A, AGBL4, KRR1, NR3C2, PCM1, EBF3, AGO1, XPO1, PHF8, DLX6, CDKL5, CDH22, PHF7, NLGN2, RPL10, MYOCD, CHRNB3, HS3ST5, ATRX, SHANK2, CTNNA3, SUPT16H, SCN4A, DEPDC5, SLC6A4, DNAH3, HSD11B1, TCF7L2, KAT6A, FABP5, MTF1, ATP1A1, CAMK2B, USP15, HOMER1, NINL, ACE, WNT1, DUSP15, SEZ6L2, HTR1B, RPS10, SMARCC2, ITPR1, ZNF292, ARID2, GRID2IP, SLC27A4, PCDHAC2, SLC25A39, SETDB1, TRIO, DAPP1, NFE2L3, PATJ, MKX, PALS2, JMJD1C, GABRB3, HTR3C, PPP1R1B, PACS2, CAPN12, GAS2, MFRP, RSRC1, PPP1R9B, ERBIN, PTEN, DSCAM, UBE2H, PARD3B, EPPK1, KIAA1586, RIT2, CDH9, CSNK2A1, ST7, NRXN1, AGO4, ELP4, PLN, ABCA13, GTF2I, ZMIZ1, TM4SF20, CC2D1A, CSNK1G1, CCNK, SYT17, STAG1, VSIG4, ADK, AZGP1, ZNF462, ANKRD11, ADRB2, SSRP1, PCDHA1, DOLK, BRSK2, VASH1, RPS6KA2, LZTR1, C15orf62, PRKDC, PITX1, CACNA1G, KCND3, LRFN2, PCDHA10, ASAP2, RAPGEF4, DYNC1H1, FAM47A, JARID2, CMPK2, IL1RAPL2, KATNAL1, CYP27A1, PHRF1, MIB1, ITGB3, LRRC1, PON1, LRRC4, NIPA2, FAT1, TRAF7, AR, HUWE1, QRICH1, SBF1, NUP133, TRPM1, ZNF385B, FMR1, MBD5, HDLBP, TRIP12, SERPINE1, KCNS3, MTHFR, CACNA1I, OR2M4, TSHZ3, YEATS2, TSPOAP1, PCDH15, FBN1, TAF6, DNER, MYH9, SCN1A, YTHDC2, ELAVL3, MAOB, SOX5, FEZF2, SETD2, AVPR1A, RORB, PTGS2, PTPN11, PCDH10, TET2, ABAT, EMSY, RNF25, RIMS3, TTN, DENR, CNOT3, MEIS2, STYK1, DLL1, GLO1, INTS6, CUL7, ASTN2, PTCHD1, TSC2, ILF2, GPR37, SLC38A10, NLGN4Y, TTI2, TET3, GNAS, P4HA2, BICRA, BCAS1, SIN3A, NEGR1, MNT, RNF135, NOVA2, AGAP1, RAD21, MYH10, PCDHA8, DLGAP1, FBXO33, CGNL1, DMPK, MYO9B, USP7, CYLC2, DPYSL3, INPP1, CACNA2D3, FOXG1, CEP41, DMXL2, MEGF10, ARHGEF10, SLC12A5, PAK1, KANSL1, EPC2, AUTS2, SGSM3, EXT1, NOTCH2NLA, LMX1B, NRXN3, PLXNA4, BCKDK, LRP1, PHF21A, KIRREL3, DIXDC1, SETDB2, DEAF1, YY1, TLK2, MDGA2, PRICKLE2, VIL1, SMC1A, CSNK1E, NFIB, VDR, KCNMA1, ZNF18, RAB39B, RANBP17, CD38, RFX3, WNK3, BAZ2B, CNOT1, TBL1XR1, TERB2, CASZ1, HLA-DPB1, RAI1, HNRNPH2, GUCY1A2, RIMS2, PRKD1, TRAPPC2L, TEK, PXDN, AGMO, SCN9A, SEMA5A, CYP11B1, DNMT3A, CTTNBP2, PHIP, PREX1, DDX53, PPP2R1B, POMT1, HOXA1, KCNJ10, RORA, STXBP5, DHX30, ERMN, ASMT, GPC6, XPC, AGAP5, GIGYF2, GRIK4, OR1C1, LRFN5, EXOC3, PTK7, TNRC6B, STX1A, CELF4, PLXNB1, SLC9A6, NCKAP5, MBD1, NCAPH2, SETD5, KNG1, NCOR1, TSPAN17, MBD6, PCDH9, HCN1, KCTD13, ADSS2, SMAD4, GRID2, DDC, ELOVL2, DVL3, MAOA, HTR3A, MYO1E, GPX1, MCM4, HLA-DRB1, CACNA2D1, GPC4, HNRNPU, RAB11FIP5, ATP10A, NUP155, DRD1, BICDL1, GPD2, KRT26, SND1, TAOK1, DLX2, KLF16, EXOC6, CTNNB1, WASF1, SLC4A10, PER1, CACNB2, KANK1, CADM1, PEBP4, ZNF713, TFB2M, HRAS, INTS1, SDC2, MARK1, NRCAM, WAC, POU3F3, EHMT1, CDK13, POLA2, SHOX, WWOX, HIVEP3, IQGAP3, GRIK5, CNTN3, PHF2, SNX14, GFAP, LNPK, CNTNAP2, PDK2, ZFYVE26, RNF38, CLTCL1, AGO3, SLC6A1, SPARCL1, POT1, LILRB2, TRRAP, CREBBP, CNR1, ZBTB20, OXT, GRIN2B, PAFAH1B2, RHEB, PTPRB, UBR5, GRM7, CCDC88C, HECTD4, SYN2, FBRSL1, GALNT8, CNTN5, VWA7, SMC3, ARHGAP5, MYO5A, CACNA1F, PSD3, ZWILCH, SYP, TAF1, EEF1A2, SYCE1, KIF14, BST1, NLGN3, SPEN, ANXA1, USP9X, ZNF774, NACC1, ADNP, OFD1, MBOAT7, SLC22A15, LEO1, ARHGAP32, OR52M1, C12orf57, NFIA, BRWD3, SPAST, PBX1, NSMCE3, VAMP2, TM9SF4, PAPOLG, SLC1A2, BCL11A, KPTN, ZNF827, HDAC4, PCDHAC1, MUC12, HIVEP2, DDHD2, IGF1, ZBTB16, UPF2, PCDHA3, EGR3, RBM27, KIAA0232, CR1, VEZF1, VPS13B, ADCY5, TBC1D31, ADA, CHRNA7, FAN1, SLC1A1, KDM6A, PRUNE2, AGAP2, SETD1B, CX3CR1, GABRA4, SNX5, BIRC6, DRD3, GRIA2, H2BC11, DOCK1, GABRG3, NUAK1, UNC5D, SOX6, NCKAP1, CDH11, CSDE1, NFIX, FRMPD4, TRIM32, FCRL6, GRID1, CPZ, ELAVL2, SYT1, SLC29A4, TSPAN4, MUC4, EP300, EN2, FBXO11, UBR1, NEO1, DCC, RALGAPB, GPHN, DPP3, EPHB2, TRIM23, PCCB, NR2F1, CEP135, DLG2, CHD7, CACNA1D, ASXL3, CECR2, FABP4, AMT, TRAPPC6B, DOCK4, LRRC4C, CD99L2, GNAI1, GOLM2, SLC7A5, KCND2, IL1R2, SMARCA2, TRAPPC9, ACTN4, KDM5B, ARHGEF9, APBB1, HYDIN, RHOXF1, MBD3, MYH4, TM4SF19, PPM1D, GLRA2, ZMYM2, P2RX5, LIN7B, TDO2, KMT2A, METTL26, GALNT10, PPFIA1, TRPC6, UNC13A, USH2A, PHF12, RAB43, ABCA10, DST, PCDHA2, AP2S1, CAMK4, GSTM1, USP45, GALNT2, ZNF559, MSL3, NSD1, CCNG1, MRTFB, SYNCRIP, NRP2, FGA, KMT2E, CDC42BPB, ARX, FRK, EIF4E, ZNF626, RAD21L1, TUBGCP5, TMEM39B, DNAH17, PRPF39, POLR3A, TSLIG3C, LAMA1, DMD, EP400, MSX2, UIMC1, NIPA1, NPAS2, PEX7, CDON, OTUD7A, ZNF517, DPYD, PCDHA9, CSMD1, MBD4, PSMD12, RGS7, RERE, SOD1, CACNA1C, ANK3, GRIA1, CHD1, NTNG1, BRD4, GRIK2, MED13, THRA, IMMP2L, TPO, CLCN4, PACS1, CHRM3, ZNF548, PAX5, UBE3A, CAPRIN1, GALNT14, KCNQ3, UNC80, DNAH10, SOS1, ASB14, KAT2B, ENPP1, AHDC1, LAMB1, GDA, PYHIN1, BCORL1, MYO5C, TSC1, HMGN1, ZMYND11, DIPK2A, DLG4, TANC2, FHIT, STXBP1, MAGEL2, DLX3, KIF13B, RAB2A, TBR1, MYT1L, ACTL6B, ADCY3, POGZ, AFF2, CEP290, KDM3B, CTCF, PRKN, NBEA, SGSH, RBFOX1, CNTNAP4, TMLHE, PRKCB, EIF3G, ESRRB, BBS4, RLIM, NEXMIF, PRODH, MYO16, ANKS1B, KDM4B, OPHN1, GATM, DLG1, PLAUR, CADPS, NLGN1, ADSL, CNGB3, TAOK2, OTX1, PPP2CA, ODAD4, BRINP3, AVPR1B, NLGN4X, FGFR1, NF1, SRPRA, PCDH11X, PRKD2, MEGF11, CLIP2, CUL3, NTRK3, CUX2, PRKAR1B, ASH1L, DLGAP3, SRSF11, EIF4G1, DHCR7, KCNQ2, DLGAP2, TSPAN7, SLC45A1, RAC1, ALDH1A3, MYLK, RPS6KA3, PAK2, AGTR2, TCF4, ARHGAP11B, CAMK2A, SLC6A8, SCN8A, TBC1D23, CHM, SLC9A9, OCRL, GPR85, SLC24A2, CACNA1H, AGO2, MAPK3, PCDHA11, WDR26, PCDHA5, KAT6B, ATP6V0A2, CCIN, PDE1C, GRIP1, TCF20, HLA-G, MEMO1, PDCD1, PLCB1, ICA1, HCFC1, MCM6, ATP2B2, DPP10, SLC22A9, CTNND2, ZC3H4, KMT5B, NAV2, CTNNA2, SIK1, NIPBL, KRTAP11-1, PTBP2, MSANTD2, SYAP1, SNAP25, ARID1B, PRR12, CHKB, SYBU, PAX6, GRIK3, IQSEC2, PLXNA3, EXOC5, AKAP9, BRCA2, CACNA1E, CPEB4, CA6, AHI1, HECW2, TECTA, ST8SIA2, PIK3R2, CHAMP1, CCDC91, EFR3A, KDM6B, SHANK3, PPP2R5D, MACROD2, PCDHA7, PRKCA, THBS1, RELN, CHD8, KIF5C, CELF6, SLITRK5, GRM5, SMURF1, CHD3, CNTN4, ABCA7, FBXO40, CDH8, GLIS1, GRIN1, PHF3, MCPH1, NRXN2, SNTG2, SCP2, SLC25A27, TBX1, PCDHA4, CDH13, UNC79, ZNF804A, ACY1, NAALADL2, LEP, DPP6, SHANK1, MECP2, CMIP, KATNAL2, POMGNT1, SYNE1, LDLR, MLANA, FGF14, UBN2, CNTNAP3, SRCAP, ESR2, DRD2, MED13L, WDFY3, KHDRBS2, PLCD4, SKI, CHMP1A, SCFD2, BTAF1, ROBO2, SAMD11, TOP3B, OXTR, PCDHA6, NDUFA5, PIK3CG, ANK2, SYNJ1, WWP1, CACNA1A, GRIN2A, MAP1A, SYNGAP1, CLASP1, NTRK1, RIMS1, UBE3C, XRCC6, CIMAP1D, GABRA3, DISC1, LRBA, CACNB1, NCOA1, CNTN6, PCCA, FOXP1, REEP3, GNB1L, NSD2, CPT2, SMG6, LAS1L, COL28A1, SLC35B1, ALG6, CIB2, APBA2, UPF3B, SRGAP3, DYDC1, OR2T10, SCN2A, PNPLA7, USP9Y, HDAC8, ADORA3, ALDH5A1, NR4A2, SATB2, KCNB1, SLCO1B3, ERG, RASSF5, CDH10, AHNAK, CIBAR2, GABBR2, ETFB, TBL1X, CUX1, LDB1, BRAF, DIP2A, MET, HERC2, GIGYF1, TNS2, APH1A, CCSER1, TRIM33, MTOR, CIC, ACTB, NXF1, NXPH1, DYDC2, KCNK7, RALA, KDM4C, LZTS2, NAA15, SETBP1, CYFIP1, TERF2, SF3B1, CADPS2, DOCK8, FXN, MED12L, SYN1, LRP2, ZC3H11A, NR1D1, HEPACAM, SPP2, PTPRC, ITSN1, SMARCA4, PCDHA13, SAE1, CACNA1B, HLA-B, AMPD1, PTPRT, ACHE, CD276, KCNJ15, CARD11, DDX3X, TBCK, CHD2, MEF2C, PCDH19, SORCS3, PCDHA12, PER2, GABRB2, DMWD, SLC6A3, TBX22, ARNT2, DYRK1A, CLN8, CADM2, PAH, PJA1, GALNT13, KDM1B, SLC7A7, EXOC6B, PHB1, NTNG2, FOXP2, ATP1A3, AP1S2, SCAF4, DPP4, TMEM134, YWHAE, SETD1A, DIP2C

Column: mmc8.xlsx-Table_S5_1-Scz_risk_genes_http_resource_psychencode_org
Caption: Supplemental Table S7
Genes (278): DGKZ, WBP2NL, CYP2D7, RC3H1, RANGAP1, MDK, CALB2, PRIM1, GLT8D1, PACS1, FOXP1, MVP, NDFIP2, CUL3, RERE, EFHD1, DRG2, KIF22, SLC35G2, CTNNA1, TSNARE1, STAG1, DDB2, NMB, F2, MAU2, EIF1AD, HORMAD1, SLC45A1, CACNA1C, KCTD18, LETM2, VRK2, ARHGAP9, EPN2, SERHL2, ITIH4, ANP32E, CKAP5, SLC39A8, TRANK1, FANCL, GPM6A, ZSCAN2, DARS2, MAP3K11, GOLGA6L4, EMX1, DGKI, NFATC3, ARL6IP4, LRP1, ANKRD44, PLCH2, ALMS1, ZEB2, ZFYVE21, MYBPC3, BAG5, TMED2, CCDC15, EPHX2, VSIG2, POLR3H, MADD, MUS81, BTBD1, SFMBT1, HSD17B6, CCDC62, RGS6, DRC3, NR1H3, DDX55, NISCH, OVOL1, NT5C2, ECM1, CPEB1, TMEM219, TKT, TAOK2, NT5DC2, SNORC, LSM1, IRF3, ARL14EP, SF3B1, NGEF, STIMATE, SF3B2, RFTN2, DCLK3, SRPK2, WBP1L, KMT2E, NACA, GIGYF2, MAD1L1, TOM1L2, COA8, PITPNM2, RILPL1, GATAD2A, RPS17, ARHGAP1, PCGF6, NAGA, HSPE1, SHMT2, KDM4A, RBM26, SERPINC1, CSDC2, PHETA2, ATXN7, DNAJC19, ARNT, EIF4EBP1, DRAP1, CELF1, PTPRF, SPA17, ZNF592, ACP2, KCTD13, HIP1R, CHRNA2, CNNM2, PLEKHO1, GID4, CACNA1D, TYW5, INPP4B, H2AC20, PHF21A, CST6, CNTN4, H3C13, BRINP2, PRPF3, SIPA1, PTK2B, AP5B1, HYI, MPHOSPH9, EMB, SEC11A, BAG4, MEI1, NXPH4, FURIN, NSD3, SNAP91, BUB1B-PAK6, BOLA1, LRRN3, KAT5, WDR17, GRAP2, AKT3, SMIM15, FTCDNL1, SREBF1, INO80E, GAL3ST3, PCNX3, PLCL1, STAR, AMBRA1, HSPD1, H2AC21, CDK2AP1, OS9, ZSWIM6, CDIPT, CRY2, NDUFA13, CFL1, SRR, MPPED2, SZT2, ASPHD1, CSTPP1, BANF1, RELA, PROB1, WDR73, NEK1, SV2A, COXFA4L2, BNIPL, H2BC18, KLC1, ATPAF2, CHRM4, PUS7, STAT6, MTMR11, CPT1C, SBNO1, CHEK1, RAI1, SETD6, TDRD9, FIMP1, PACSIN3, RABGAP1L, THOC7, PEX10, CTSS, PPP1R13B, DDHD2, SIAE, DUS2, SEZ6L2, KBTBD4, AP3B2, SLC9C2, PRRT2, SNRNP35, SMG6, MARS2, ZNF408, ELOVL7, DPH1, PTPRK, SART1, DESI1, ARHGEF16, CALHM2, MAZ, HARBI1, OGFOD2, GTF2H3, R3HDM2, VPS45, PLCB2, CHRNA5, EFEMP2, MSANTD2, FOSL1, SNX32, ANKRD45, CLCN3, ADAMTSL3, CACNA1I, HSPA9, PPP1R16B, DPEP2, ASB5, NFAM1, ABCB9, TRIM35, FES, NEU2, CTSK, H2BC21, NDRG4, SF3B4, SACK1F, MTRFR, AKAP6, DOC2A, PRDM16, PRKD1, VPS37B, H3C15, C11orf68, RNASEH2C, TSSK6, GFOD2, HIRIP3, TARS2, ZBTB18, FXR1, ATG13, ESCO2

Column: mmc8.xlsx-Table_S5_1-Unnamed_6
Caption: Supplemental Table S7
Genes (277): AP3B2, DGKZ, DPEP2, CHRNA5, NFATC3, HORMAD1, F2, KLC1, OS9, TAOK2, VPS45, MADD, NT5C2, GPM6A, ALMS1, DCLK3, PHETA2, ARL14EP, SRPK2, DESI1, MTMR11, VPS37B, BAG5, MAZ, CACNA1D, ZFYVE21, WBP2NL, ANKRD44, RFTN2, PRIM1, TRIM35, GLT8D1, POLR3H, SBNO1, ZNF592, SF3B4, SIPA1, IRF3, SV2A, SZT2, ELOVL7, SETD6, COA8, SFMBT1, SNORC, TMED2, KBTBD4, VSIG2, DNAJC19, MYBPC3, LRRN3, SNRNP35, RC3H1, BTBD1, SPA17, GATAD2A, CSDC2, CTSS, MARS2, MUS81, MSANTD2, PEX10, CCDC15, MTRFR, ACP2, NDUFA13, ZSWIM6, NR1H3, TRANK1, HSPA9, ARHGEF16, PACS1, RELA, EFEMP2, NACA, CALB2, RILPL1, ASB5, ARHGAP9, PLEKHO1, PITPNM2, FANCL, NDRG4, CHRM4, FOXP1, SLC9C2, ARL6IP4, NDFIP2, DDB2, CPT1C, MAU2, COXFA4L2, NEK1, RANGAP1, SLC45A1, SIAE, FES, BOLA1, DPH1, ANKRD45, CFL1, THOC7, KAT5, ANP32E, EMB, SMG6, PUS7, BRINP2, H2AC21, CLCN3, ATPAF2, SART1, EIF4EBP1, TSNARE1, PLCH2, PROB1, NFAM1, GIGYF2, SF3B2, MPPED2, DOC2A, INPP4B, STAR, MVP, ADAMTSL3, HSPE1, RABGAP1L, AKT3, STAT6, MDK, HIRIP3, NSD3, PTK2B, SLC35G2, WDR73, EIF1AD, SHMT2, TARS2, CNTN4, H2BC18, SNAP91, NGEF, SEC11A, LSM1, PTPRF, C11orf68, H3C13, H3C15, NISCH, NXPH4, GOLGA6L4, NEU2, ZSCAN2, DDHD2, KDM4A, PLCB2, ABCB9, GTF2H3, DRC3, SF3B1, CPEB1, PRRT2, GAL3ST3, FIMP1, GFOD2, RGS6, NAGA, TDRD9, PACSIN3, TYW5, EPHX2, INO80E, DRAP1, CNNM2, PCNX3, DARS2, CTNNA1, BAG4, GID4, PPP1R16B, BANF1, TSSK6, AP5B1, PTPRK, SEZ6L2, DGKI, HSD17B6, PHF21A, ZEB2, CELF1, LRP1, R3HDM2, SRR, NT5DC2, CHEK1, AMBRA1, EFHD1, OVOL1, PPP1R13B, DRG2, GRAP2, RPS17, OGFOD2, MPHOSPH9, MAP3K11, ECM1, PRDM16, CRY2, CACNA1I, STAG1, H2AC20, SERPINC1, HARBI1, ZBTB18, AKAP6, HSPD1, ZNF408, ATG13, RAI1, EPN2, SLC39A8, HIP1R, KCTD13, VRK2, FXR1, PRKD1, WDR17, SMIM15, EMX1, CTSK, DUS2, CDK2AP1, FOSL1, CSTPP1, TMEM219, CHRNA2, RNASEH2C, CUL3, BNIPL, DDX55, CDIPT, CST6, ARNT, SREBF1, MAD1L1, KMT2E, PRPF3, CCDC62, ATXN7, PLCL1, NMB, CKAP5, ITIH4, TOM1L2, CALHM2, FTCDNL1, ESCO2, TKT, H2BC21, SACK1F, WBP1L, SNX32, HYI, RERE, MEI1, ASPHD1, STIMATE, RBM26, KCTD18, FURIN, LETM2, PCGF6, KIF22, CACNA1C, SERHL2, ARHGAP1, MARS1
